Paper: PMC13690577
Gene lists read by software from the paper's tables and supplementary files (Rummagene). Names were converted to human gene symbols, whatever the organism studied; row order is not kept.

Column: 42255_2026_1614_MOESM8_ESM.xlsx-Figure_4c-hgnc_symbol_annotated
Genes (15): BLK, MUC22, BTNL2, TRIM40, XKR6, PPP1R11, ADIPOQ, TRIM31, TRIM39, TRIM26, TAP2, TRIM10, FAM167A, POU5F1, FLOT1
